Paper: PMC6901332
Gene lists read by software from the paper's tables and supplementary files (Rummagene). Names were converted to human gene symbols, whatever the organism studied; row order is not kept.

Column: elife-51452-supp1.xlsx-Hs_GRM6_25-Well_Position
Caption: respectively, were discarded. The R scripts used for differential expression analysis are available in **Source code 1**  List of oligos used to generate gene-specific probe sets, fluorescent oligos, and hairpins
Genes (36): MSH5 C2 C6orf47 F2 C4A F3 F7 WHR1 DIO3 PRB3 F10 DIO2 CENPX ARHGEF15 F8 MAB21L3 C5 RLN2 UBA7 F11 GPANK1 ATP5PF CLIC1 USE1 F5 F9 C7 ELSPBP1 HMX1 F12 C9 C12orf57 C3 ACKR2 BAG6 C6

Column: elife-51452-supp1.xlsx-Dm_esg_27-Well_Position; elife-51452-supp1.xlsx-Dm_Sox100B_36-Well_Position
Genes (19): CLIC1 F7 F3 C6orf47 F10 PRB3 F11 MSH5 WHR1 F5 F8 HMX1 GPANK1 F9 BAG6 RLN2 ATP5PF F12 F2
